Paper: PMC4839346
Source: Rummagene, which extracts columns of genes from supplementary tables. Genes are given as human symbols even where the study used another organism, and not in the table's order.

Column: koni-05-03-1136044-s001.docx-1-Target
Caption: KONI_A_1136044_supplemental_material.docx
Genes (16): CCR3, CD14, CD163, CD19, CD209, CD274, CD33, CD4, CD44, FUT4, KIT, KLRK1, NCAM1, PTPRC, THBD, THY1
